Source: Rummagene, which extracts columns of genes from supplementary tables. Genes are given as human symbols even where the study used another organism, and not in the table's order.

Genes (185): ABAT, ABCA8, ACAP1, ACKR1, ADAMDEC1, ADH1B, ADIPOQ, AEBP1, AGR2, AOC3, ARHGAP25, ASPM, ASPN, BIRC3, BIRC5, C1QA, C1QB, C7, CA12, CCL19, CCL5, CCN1, CCNB2, CCR7, CD2, CD247, CD27, CD36, CD37, CD38, CD3D, CD3G, CD52, CD69, CD8A, CDC20, CDCA3, CDCA8, CDH11, CENPA, CENPE, CENPN, CEP55, CHRDL1, CILP, CKS2, CLEC4A, COL10A1, COL11A1, COL5A1, COL5A2, COL8A2, COMP, CORO1A, CRISPLD2, CST7, CTSC, CTSS, CXCL10, CXCL11, CXCL9, DCN, DLGAP5, DNALI1, DOCK2, DPT, DTL, DUSP1, E2F8, ECT2, EGR1, EMILIN1, ERCC6L, EXO1, EZH2, FABP4, FAP, FBN1, FHL1, FOS, FOSB, FOXA1, GABRP, GATA3, GBP1, GIMAP4, GINS1, GNLY, GPD1, GPR171, GPR18, GZMA, GZMB, GZMH, GZMK, HJURP, HLA-DOB, HLA-DRA, ICOS, IDO1, IFI27, IFI30, IFI44L, IFIT1, IGF1, IL33, IL7R, IRAG2, ISG15, ITGBL1, ITM2A, KIF15, KIF18A, KIF18B, KIF20A, KIF4A, KLRK1, KRT14, KRT17, KRT5, LAMP3, LCK, LEP, LOXL1, LPL, LRRC15, LRRC17, LTB, LYZ, MAD2L1, MCM10, MELK, MEOX1, MFAP2, MFAP4, MFAP5, MIA, MMP2, MNDA, MS4A4A, MX1, MYBL2, NCAPG, NCAPH, NCOR2, NDC80, NKG7, NUSAP1, OAS1, OMD, PBK, PDGFRL, PLIN1, POSTN, POU2AF1, PRC1, PTPRC, PTPRCAP, RAC2, RAD51AP1, RNASE6, RRM2, SAMSN1, SELL, SERPINB5, SFRP1, SFRP4, SH2D1A, SHCBP1, SLC44A4, SPON1, SRPX, STAT1, SYNM, TACC3, TAP1, TBC1D9, THBS2, TOP2A, TPX2, TRAF3IP3, TTK, VCAN, XBP1, ZFP36
Column: bcr3236-S5.XLSX-Sheet1-Unnamed_1
Caption: genes with 1,272 connections distributed in eight visually distinct modules (Figure 1c, Additional file **5**)  Additional file 5Network module genes. An Excel table with all genes in the gene expression network modules  Click here for file

Paper: PMC3680939
